Paper: PMC5834518
Gene lists read by software from the paper's tables and supplementary files (Rummagene). Names were converted to human gene symbols, whatever the organism studied; row order is not kept.

Column: 41598_2018_22292_MOESM2_ESM.xlsx-CAvsFA-Significant_Positive_in_Control_Arteries
Caption: differential genes seemed to be proportional to the anatomical distance between the arterial territories: 5,**1**  Supplementary file 1
Genes (262): A1BG, ABHD8, ACAN, ACTA1, ACTBL2, ACTG2, ADA2, ADARB1, ADGRB3, ADGRL3, ADIRF, AHNAK2, AIF1L, AKAP12, AKR1C3, AKT3, ALKAL2, ANKRD28, ANTXR2, ANXA3, ARHGAP42, AVPR1A, BST2, CABLES1, CACNA1H, CASQ2, CBS, CCDC106, CCDC146, CCL18, CCND1, CD209, CDCA7L, CDK14, CDO1, CDON, CFL2, CILP, CKB, CLDN23, CLMP, CNTN3, CNTNAP3B, COBLL1, COL12A1, COL4A4, COL8A1, COL9A2, COLEC11, CORO1C, COX19, COXFA4L2, CP, CPZ, CRYAB, CSRP1, CTNNAL1, CTSB, CTSH, CXCL9, CYP27A1, DES, DIO2, DLG2, DOCK4, EMX2, ENTPD1, ENTREP2, EPHX3, ERRFI1, FABP3, FAM107B, FAM20A, FANCE, FBXO16, FBXO41, FGF1, FHL2, FHL5, FUCA1, FZD2, GAB3, GALNT17, GGA2, GJA4, GLIPR2, GNAI1, GPRC5B, GREM1, GREM2, GSAP, HAND2, HOPX, HOXA10, HOXA2, HOXA5, HOXA6, HOXA7, HOXA9, HOXB2, HOXB4, HOXC4, HOXC6, HOXC8, HOXC9, HOXD8, HRCT1, HS3ST2, HSD17B6, HSPB3, HTRA3, ID2, IKBKB, IL15, IL2RA, IL2RB, INHBA, ITGA1, ITGA5, ITIH3, JAK2, KATNAL1, KCNAB1, KCNK17, KCNK2, KCNK6, KCP, KHDRBS3, KIF5B, KIT, KLRC4, LAIR1, LRMDA, LRP12, LRRFIP1, LRRN4CL, LSP1, MACROD2, MAP3K7CL, MAPK10, MBP, MCOLN3, MECOM, MEIS2, MID1, MID2, MPEG1, MTUS2, MUSTN1, MYLK, MYO1B, MYOM2, MYOZ1, MYRIP, NAIP, NAXE, NDC80, NR2F1, NR2F2, NRN1, NTRK2, OSBPL9, OSR1, OXER1, OXR1, P2RX1, P2RY14, PCP4, PDE1C, PDE3B, PDE4D, PDLIM4, PDZRN4, PGAM2, PIANP, PID1, PITPNB, PITX1, PLBD1, PLD3, PNMA8B, PPP1R15A, PPP2R2B, PREX1, PRKAA2, PRKRA, PRSS23, PRTFDC1, PRXL2A, PSD3, PSTPIP1, RABGAP1L, RASSF2, RBP4, RBPMS2, RCL1, REEP3, RERG, RERGL, RNF180, ROCK1, RSRC1, SACK1D, SBSPON, SCGB3A2, SEL1L2, SEMA4D, SGCA, SKAP2, SLC18B1, SLC20A2, SLC24A3, SLC38A1, SLC45A3, SLC7A7, SLC8A1, SLIT2, SLN, SLX9, SMYD4, SNCG, SNED1, SORBS2, SPINT2, SPOCK1, SRL, SSH2, STBD1, STOX2, STXBP5, SULT1A2, SYNGR1, SYNM, SYT12, SYTL2, TBC1D9, TBX15, TES, THBS4, THUMPD2, TIPE3, TJP1, TLR4, TMEM158, TMEM37, TMEM61, TMOD1, TMTC1, TPM1, TPM4, TRIM25, TUBA8, TUSC3, UNC13B, VWCE, WDR1, WFDC1, YWHAH, ZBED3, ZNF185, ZNF423, ZNF503

Column: 41598_2018_22292_MOESM2_ESM.xlsx-CAvsIPA-Significant_Positive_in_Control_Arteries
Caption: differential genes seemed to be proportional to the anatomical distance between the arterial territories: 5,**1**  Supplementary file 1
Genes (320): ABCB4, ABCC1, ACSL1, ACSS2, ACTA1, ACTBL2, ACTG2, ADA2, ADAM23, ADARB1, ADGRB1, ADGRB3, ADGRL3, ADIRF, AHNAK2, AIF1L, AK4, ALDH1L1, ALKAL2, ANAPC16, ANGPT2, ANKRD28, ANTXR2, AP1S2, ARHGAP42, ARHGAP5, ARHGEF5, ARNT2, ATP1B1, AVPR1A, AXIN2, BICD2, BLNK, BST2, C1QA, C1QB, C1orf53, C7, CABLES1, CACNA1H, CALCRL, CAP2, CASP3, CASQ2, CCDC146, CD209, CD40, CDCA7L, CDH6, CDK14, CDKL1, CDKN2C, CHD3, CHRFAM7A, CILP, CKB, CLDN23, CLMP, CMSS1, CNTN3, COL4A4, COL4A6, COL9A2, COMP, COXFA4L2, CPZ, CRIP1, CRLF1, CSRP1, CTNNB1, CTSH, CUX1, CYBA, CYBB, CYP27A1, CYP2R1, DEPTOR, DES, DGKA, DLG2, DPY19L2, DSP, EMX2, ENPP1, ENTPD1, ENTREP2, F13A1, FABP3, FAM180A, FANCE, FBXO16, FBXO41, FHL5, FOLR2, FRY, FUCA1, FUT4, FZD2, FZD8, GALNT17, GDF10, GDF11, GFOD1, GFRA2, GJA4, GLDN, GLIPR2, GNAI1, GRIA2, GTF2H5, HMCN1, HOXA10, HOXA2, HOXA5, HOXA6, HOXA7, HOXA9, HOXC4, HOXC6, HOXC8, HOXC9, HOXD3, HOXD8, HRC, HRCT1, HSD17B6, HSPB3, ID2, IER5, IKZF2, IL15, IL2RA, IL34, ITGA5, ITGA8, ITIH3, ITM2C, KALRN, KATNAL1, KCNAB1, KCNK17, KCNK2, KCNK6, KIAA0513, KLRC4, LIPE, LMOD1, LRMDA, LRRC3, MACROD2, MAGED4B, MAP3K20, MAPK10, MCL1, MCOLN3, MECOM, MEGF6, MEIS1, MID1, MMP19, MMP23B, MOB2, MOCOS, MOK, MPEG1, MPP1, MPPED2, MRC1, MRC2, MS4A4A, MTUS2, MUSTN1, MYH10, MYO7A, MYOC, MYOM2, MYOZ1, MYRFL, MYRIP, NANOS1, NEDD4L, NFKBIZ, NPAS2, NPTX2, NR2F2, NRIP2, NRN1, NSMF, NTRK2, OSBPL9, OTULIN, OXER1, P2RX1, PCP4, PDE1C, PDE3B, PDE4D, PDZRN4, PGAM2, PHKA1, PI16, PIANP, PID1, PIGL, PITX1, PLA2R1, PLAT, PLIN4, PLTP, PLXNA4, PNMA1, PNMA8B, PRDM8, PREX1, PRTFDC1, PRXL2A, PSTPIP1, PTGFR, PTH1R, PTK2, PTP4A3, PTPRD, PTPRK, RAB11FIP5, RABGAP1L, RASL12, RASSF2, RBM20, RBP1, RBP4, RBPMS2, RCL1, RERGL, RIN3, RNF180, RNF5, RORB, RPS6KA2, RPS6KC1, RSRC1, SBSPON, SDC3, SEL1L2, SEMA4D, SERP2, SETBP1, SHOX2, SHTN1, SIGLEC1, SIX1, SKAP2, SLC12A6, SLC18B1, SLC24A4, SLC38A1, SLC45A3, SLC6A16, SLC7A7, SLC8A1, SLIT2, SLX9, SMAD6, SMOC1, SMOC2, SNCG, SORBS2, SORD, SOX13, SOX5, SPINT2, SPOPL, SRC, SRL, ST6GAL2, STAC2, STMN3, STOX2, SUSD2, SUSD3, SYNDIG1, SYNGR1, SYTL2, TAFA5, TBC1D9, TBX15, TENT5B, TFPI2, TFRC, THBS4, TJP1, TMEM181, TMEM37, TMEM38B, TMEM61, TMOD1, TMTC1, TPM1, TRIB1, TRIM36, TSC22D1, TSPAN12, TTYH3, TUBA8, TUSC3, UBA2, UGP2, USP31, VAV1, VWCE, WDR86, WFDC1, WIPF1, WNT5A, XK, ZBED3, ZFHX3, ZFHX4, ZNF185, ZNF365, ZNF503

Column: 41598_2018_22292_MOESM2_ESM.xlsx-FAvsIPA-Significant_Positive_in_Atherosclerotic_Arteries
Caption: differential genes seemed to be proportional to the anatomical distance between the arterial territories: 5,**1**  Supplementary file 1
Genes (201): ABCC9, ADAD2, ADAMTSL4, AHI1, ALDH1A1, ANOS1, ANXA1, APCDD1L, APLP2, ARHGEF26, ART4, ATF3, BAIAP2, BMPER, BTG2, C14orf132, C19orf81, C5AR1, CABLES1, CAMK2D, CCL18, CCL2, CCL3, CCL3L3, CCL4, CCN1, CCNYL1, CD69, CD83, CDH13, CDH6, CDKL1, CDS2, CFP, CHI3L2, CHN2, CPPED1, CRABP2, CREB3L4, CRIP1, CTNNB1, CTSZ, CXCL1, CXCL2, CYP2S1, CYP7B1, DDAH1, DIRAS1, DTWD1, DUSP1, DUSP3, EGR1, EGR2, F2RL1, FAM110C, FAM3B, FFAR3, FGF7, FGL2, FNIP2, FOS, FOSB, FRMD4B, FUCA1, GATA6, GLA, GPIHBP1, GPR183, GSTP1, HAND2, HERC2, HMOX1, HOXB2, HOXB4, HVCN1, IDS, IER2, IER5, IGFBP4, IGFBP6, IL10, IL1B, IMPDH2, INPP4B, ISM1, JAK2, KLF2, KLF4, KLF6, LAMP1, LEFTY2, MAFG, MAP3K7CL, MAP3K8, MBP, MCL1, MCPH1, MDFI, MEIS1, MEIS2, MEOX2, METRNL, MGARP, MICB, MMP19, MMP23B, MRAS, MT1F, MYADM, MYH10, NANOS1, NANOS3, NCEH1, NFKBID, NOX4, NR4A2, NRK, OSM, OTUD1, OXTR, P2RY2, PAPSS2, PAQR5, PCDH18, PCOLCE2, PCSK1, PDE6G, PDLIM3, PDLIM4, PFKFB3, PID1, PKD2, PLA2G4A, PLAT, PLEKHB1, PLK3, PMAIP1, PMS2, PNMA5, PNMA6A, PPARG, PPP1R15A, PRKAA1, PTCRA, PTGS1, PTGS2, PTHLH, PTPRO, RAB11FIP1, RAB7B, RASGEF1B, RBP1, RBP7, RGS1, RGS2, RPRML, S100A10, S100A4, S100A6, SAMD4A, SERAC1, SERPINE1, SFRP1, SGK1, SGMS2, SGTB, SLC48A1, SLITRK4, SLN, SNCAIP, SPINT2, STMN2, STRA6, STXBP4, SUGCT, SYNGR2, TBX15, TGFBR1, THBS2, TIA1, TMEM44, TMTC1, TNF, TNFRSF12A, TNFSF9, TNIK, TRMT13, TUFT1, TUSC3, UBXN11, ZFP36, ZNF253, ZNF254, ZNF280D, ZNF331, ZNF714, ZNF727, ZNF729, ZNF738, ZNF85, ZSWIM4

Column: 41598_2018_22292_MOESM2_ESM.xlsx-FAvsIPA-Significant_Positive_in_Control_Arteries
Caption: differential genes seemed to be proportional to the anatomical distance between the arterial territories: 5,**1**  Supplementary file 1
Genes (48): ATF3, BAMBI, CCN1, DIRAS1, DNAJA4, DUSP1, EGR1, FOS, FOSB, HAND2, HOXB2, HOXB4, IER2, IER5, INHBA, JUN, KALRN, LRRFIP1, MAP4, MCL1, MEIS1, METAP1, MYC, MYOC, NCAM1, NES, NR2F1, NRK, OTULIN, PANX1, PCP4, PLXNA4, PPP1R15A, REEP2, RNF115, SAMD4A, SERPINE1, SHROOM3, SLN, SMAD9, SOCS3, TBX15, TMEM158, TPM4, TRIB1, USP31, YAP1, ZNF385D
